Paper: PMC8261504 (part 57 of 183)
Source: Rummagene, which extracts columns of genes from supplementary tables. Genes are given as human symbols even where the study used another organism, and not in the table's order.

Column: ADVS-8-2101458-s013.xlsx-S_Table_8_3_GSE21032-Unnamed_129
Caption: Supporting Table 8.3  Click here for additional data file
Genes (700): AASS, ABCA12, ACAA1, ACBD3, ACER3, ACO2, ACSL1, ACSL3, ACSS1, ACTN4, ACVR1, ACYP1, ADAMTS3, ADCY5, ADCY6, ADCY7, ADGRG3, ADK, ADRA2A, ADSS2, AGFG1, AGK, AGPAT5, AIDA, AIG1, AKAP9, ALDH1A3, ALDH1B1, ALOX5, AMER2, ANAPC11, ANG, ANK3, ANKFY1, ANKRD18A, ANKRD29, ANKRD39, AP2A2, APBB1IP, APLP2, APOB, APOE, APP, AQP8, ARAF, ARAP2, ARG2, ARHGAP11A, ARHGEF7, ARID5B, ARL16, ASB13, ASNS, ASRGL1, ASS1, ATAD3A, ATP5MC1, ATP6V0A1, ATP6V0A2, ATP6V0B, ATP8A1, ATRX, ATXN1, AURKA, AUTS2, AZI2, BABAM1, BAG4, BAG5, BCAR1, BCL2A1, BCO2, BEX2, BICDL2, BIRC3, BLM, BLTP1, BMAL1, BMP2, BSG, BTBD3, BTRC, C1GALT1, C1QC, C1QTNF1, C1orf159, C5, C9orf40, CA1, CAB39, CABLES1, CACNB3, CACNG5, CACNG7, CALCOCO1, CALM1, CALML4, CAPN3, CARD9, CASC3, CASP1, CASP3, CASS4, CAVIN1, CBLB, CBR1, CBX1, CCDC28B, CCDC85B, CCL18, CCL28, CCN2, CCNB2, CCRL2, CCT4, CD4, CD53, CD9, CDC20, CDC25C, CDC42EP3, CDH17, CDIP1, CDK1, CDK6, CDKN1A, CDYL, CELSR3, CENPP, CEP55, CFAP184, CFH, CHAF1A, CHD8, CHI3L1, CHN1, CHRNB1, CHST5, CIRBP, CISD1, CKS2, CLDN10, CLDN7, CLEC16A, CLIP1, CLP1, CLRN1, CLU, CNOT2, CNOT8, COCH, COL3A1, COL5A2, COL6A1, COX7B2, CP, CPED1, CREG1, CSNK1E, CST7, CSTA, CSTB, CTAGE9, CTBS, CTDSPL, CTPS2, CTSF, CTSW, CUL3, CXCL12, CXCL6, CYB5A, CYBB, CYGB, CYP1A2, DBF4, DCLK1, DDIT3, DDOST, DDX39A, DENND5A, DHCR24, DIAPH3, DIPK1A, DLGAP5, DMC1, DMTF1, DNAJA1, DNAJC18, DNAJC2, DNAJC7, DOK1, DOP1A, DPAGT1, DRC5, DSC2, DSCAML1, E2F1, ECHDC2, EDNRB, EEF1D, EGR1, EIF2A, EIF2S2, EIF4B, EMP1, EMP2, ENO1, ENTPD5, EPB41L1, EPHA4, EPOP, ERCC6L, ETV4, EXOSC10, FAM169A, FAM43A, FASTKD2, FBXO9, FGF4, FGF6, FGFBP1, FGFR1, FHL2, FKBP1B, FLT3, FMN1, FMO1, FNDC3B, FOS, FOXA1, FOXG1, FOXM1, FRYL, FST, FUT4, FUT8, G0S2, GALNT2, GALNT6, GANAB, GAS6, GCAT, GCH1, GCLM, GDI1, GGCT, GLB1, GLRX, GNA13, GNAQ, GNG13, GNG2, GNG5, GNG8, GOSR2, GPAM, GPT, GRAMD1C, GRB2, GRID2, GRIN3B, GSN, GSX2, GTF2I, GTF3C3, GUCA1A, GULP1, GUSB, H2AC18, H3C12, H4C8, HASPIN, HAVCR2, HBD, HCRTR1, HDGF, HEBP2, HEXB, HGS, HINT1, HIPK2, HLA-DQB1, HMGB3, HNF4G, HNMT, HNRNPA2B1, HNRNPR, HNRNPU, HOOK1, HOXB5, HPS1, HPX, HRK, HSD11B1, HSD17B6, HSP90AB1, HSPG2, ICAM3, IDO1, IFI6, IFITM1, IFT54, IGFBPL1, IGSF6, IL18RAP, IL1RAP, IL2, IL34, IL4R, IL7R, ILF2, IMPA1, IMPACT, INPPL1, IPCEF1, IRF2, IRS4, ITGB1, ITGB3BP, ITIH6, ITK, ITSN2, JCAD, JMJD1C, KCNA3, KCNAB1, KDELR2, KIF2B, KIF2C, KIF5B, KIF5C, KIF9, KL, KLF6, KPNA2, KRT7, LACC1, LARP1, LGALS3, LGALS8, LGR5, LHX9, LIF, LIMK2, LPL, LSS, LY6E, MACROD1, MAF, MAFF, MAK16, MAL, MAN2A2, MANEAL, MAP2K2, MAP2K6, MAP7, MAPK1, MAPK3, MARCKS, MARCKSL1, MASP2, MAST4, MBLAC2, MCCC1, MCL1, MCM10, MCM4, MCM5, MCM7, MCM8, MCTP2, MED17, MEF2A, METTL13, METTL26, MFAP2, MGA, MGST2, MID1, MIF, MIS18BP1, MKNK2, MMRN2, MORC4, MRE11, MRM2, MRPL12, MRPL13, MRPL18, MSH2, MSX2, MT2A, MTX1, MUCL1, MUTYH, MXRA5, MYB, MYBL1, MYL11, NAGLU, NAP1L1, NATD1, NCDN, NCOA7, NCR3, NDP, NDRG1, NDUFAB1, NDUFB6, NDUFB7, NDUFB8, NES, NFAT5, NFATC2IP, NFE2L1, NHLH2, NIBAN2, NME3, NMRK1, NOTUM, NOX4, NRAS, NUCB1, NUDT21, NUP155, NUP50, NUSAP1, ODC1, OLFM1, OLFML1, OPRD1, OR10H3, OR4C16, P2RY14, PABPN1, PAFAH1B3, PAX5, PBX1, PCDH9, PCDHB9, PCLO, PDCD10, PDCD4, PDE3B, PDE4B, PDE4DIP, PDGFB, PDK4, PDLIM1, PDLIM5, PDSS1, PEG3, PENK, PFKFB4, PHKA1, PHKG1, PHLDA1, PI4KA, PIGA, PIK3CB, PILRB, PITPNB, PLAC9, PLCD3, PLCG1, PLEC, PLLP, PLPP1, PLSCR1, PLTP, PLXDC1, PMEPA1, PMP22, PNN, PNO1, PNP, POLB, POLR3B, POU2F2, POU4F2, PPP1R14C, PPP1R1A, PPP3CB, PRAG1, PRKAB1, PRKACG, PRKAR2B, PRKCB, PRKD3, PRLR, PRMT1, PRR15L, PRRG4, PSMA6, PSMA7, PSMB2, PSMB6, PSMB7, PSMC3IP, PSMD11, PSMD7, PSMD9, PTBP1, PTCRA, PTPRB, PURB, PYCR1, PYGB, RAB11FIP2, RAB20, RAB4B, RABGEF1, RACGAP1, RANBP2, RAP1A, RAPGEF4, RASSF1, RAX, RBM47, RBMXL1, RBP1, RBP3, RCAN1, RFC3, RFX3, RGS1, RHOH, RITA1, RMI2, RNASE4, RNF138, RNFT2, RPL10A, RPLP0, RPLP1, RPS20, RPS23, RPS27A, RRAGC, RRN3, RUNX3, S100A4, SACM1L, SAR1A, SDCBP, SDHC, SEC24B, SEL1L3, SELENOK, SEZ6L2, SFI1, SFN, SGSM3, SH3BP1, SIM2, SIPA1L2, SLC14A1, SLC16A1, SLC25A5, SLC2A2, SLC38A2, SLC38A7, SLC44A1, SLC4A11, SLC4A5, SLC5A6, SLC7A8, SLMAP, SLX4, SMARCE1, SMC3, SMIM2, SMPD4, SMTN, SNAPC2, SNCA, SNRNP200, SNRNP40, SNRPB, SOCS3, SPA17, SPAG1, SPATA33, SPI1, SPIRE2, SPPL3, SPRR4, SPTLC1, SQSTM1, SRC, SRD5A1, SREBF1, SRGN, SRSF4, ST3GAL4, ST3GAL5, ST6GALNAC4, STEAP1, STK39, STRN4, STXBP3, SUB1, SULT1B1, SULT2B1, SUMO1, SYNE2, SYTL5, SYVN1, TAB2, TAF1, TAF13, TAF7, TARBP2, TBC1D31, TCOF1, TESK1, TFAP2C, TFCP2L1, TFRC, TGFB1, THADA, TIMM10, TLCD4, TM2D3, TM4SF1, TMEM107, TMEM119, TMEM131L, TMEM132A, TMEM14A, TMEM158, TMEM256, TMEM37, TMPO, TNC, TNFRSF10A, TNFRSF17, TNFRSF18, TNFRSF4, TNFRSF8, TNFSF11, TNNC1, TOPBP1, TOR4A, TP53BP2, TPSAB1, TPX2, TRAF2, TRAF6, TRAP1, TRIM24, TRPM7, TSC2, TSC22D1, TSN, TSPAN5, TSPYL5, TTBK2, TTN, TUBB2B, TXN, UBQLN2, UGCG, UGDH, UPF1, USF1, USP1, USP36, UTP20, VAMP3, VASN, VCAM1, VDR, WDR33, WDR83, WDR90, WDR91, WFDC2, WNT5A, WNT5B, WNT8B, XPO7, YBX3, YWHAZ, ZBTB20, ZBTB7A, ZC3H13, ZFHX3, ZFP36L2, ZGPAT, ZNF133, ZNF182, ZNF202, ZNF286A, ZNF304, ZNF365, ZNF57, ZNHIT6

Column: ADVS-8-2101458-s013.xlsx-S_Table_8_3_GSE21032-Unnamed_130
Caption: Supporting Table 8.3  Click here for additional data file
Genes (706): AARS1, ABCA3, ABCC1, ABHD5, ABLIM1, ABTB2, ACKR3, ACSL1, ADAM8, ADGRE1, ADIPOR2, AGL, AGO4, AGPS, AGRN, AJUBA, AK1, AKAP6, AKR1B10, ALDH2, ALDH3A2, ALDH4A1, ALDOA, ALG10B, ALKAL2, AMD1, ANKRA2, ANOS1, ANP32A, AP2S1, APAF1, APBB1IP, APOA2, APOM, APOO, APRT, ARF4, ARHGEF11, ARHGEF2, ARHGEF37, ARID5A, ARID5B, ARL2BP, ARL8B, ARMC5, ARMH3, ARPC5L, ARRB1, ARSB, ASB1, ASF1A, ASF1B, ATG9B, ATL3, ATP13A3, ATP1B1, ATP23, ATP2A2, ATP6V0C, ATXN7, AURKA, AVP, AZIN1, BACE2, BATF, BAZ1A, BCAP31, BCAT2, BCL2A1, BCL3, BCL6, BICRAL, BLVRA, BNIP3, BORA, BSG, BST1, BTG1, BUD31, C11orf58, C20orf96, C3AR1, C3orf38, C5orf24, C6, CABLES1, CACNA2D1, CACNA2D3, CALM2, CAMSAP2, CANX, CAPG, CAPNS1, CARD10, CARHSP1, CARS1, CASP3, CBL, CBLN2, CBR4, CCNB1IP1, CCNB2, CCNE1, CCNT1, CCPG1, CCR10, CCR8, CCRL2, CD180, CD19, CD244, CD27, CD8B, CD93, CDC123, CDC25A, CDC25B, CDC37L1, CDC6, CDH6, CDK1, CDK7, CDKN3, CDX2, CELSR3, CEMIP2, CENPA, CENPK, CEP250, CEP68, CERS2, CERT1, CFAP298, CFH, CHCHD2, CHI3L1, CHMP7, CIP2A, CLDN4, CLEC4M, CLGN, CLMN, CLN5, CMAS, CMKLR2, CNBD1, CNOT2, CNTN1, COBL, COL12A1, COL18A1, COL5A1, COMMD6, CRNKL1, CRYZL1, CTDNEP1, CUL1, CUTC, CXCL5, CXCR5, CYP24A1, CYSTM1, DAZL, DDAH1, DECR1, DEMA1, DENND3, DGKH, DHCR24, DHX8, DKC1, DNAAF2, DNAH14, DNAJC11, DNTT, DOCK10, DOHH, DOK5, DPYSL2, DSTN, DTNBP1, DUSP5, DYNLT3, DYRK2, EBP, EDN3, EEIG1, EFHB, EIF2S1, EIF6, ELANE, ELL2, EMC9, EMP2, ENPP1, ENPP2, EPB41, EPHB3, ERLIN2, ETV1, EVA1B, F12, F8, FAM110A, FAM111A, FAM114A1, FAM133A, FAM135B, FAM20A, FAM20C, FARSA, FCAR, FCGR2A, FCMR, FCN1, FEN1, FES, FGF18, FGF7, FGFR2, FJX1, FKBP14, FKBP5, FOS, FOXA3, FOXE1, FXR1, GAB1, GABARAP, GABPA, GAS1, GATA2, GBP1, GBP2, GCK, GCM1, GCNT1, GDF3, GGH, GH2, GINS2, GLA, GLT1D1, GNAO1, GNAS, GNAZ, GNG7, GPC5, GPHN, GPNMB, GPR143, GPR18, GPR84, GPX3, GUCY1B1, H1-2, H1-4, H2BC11, H2BC14, H3-3B, H3C10, HAUS6, HBEGF, HBP1, HCRTR2, HDAC2, HDC, HERPUD1, HEY1, HIVEP1, HK2, HLA-B, HLA-F, HLA-G, HLCS, HMGA1, HMGA2, HMGB2, HMGN4, HNRNPDL, HOXA5, HOXB13, HOXB2, HPF1, HRG, HSD17B1, HSPA12B, HSPA1A, HSPA4, HSPA8, HTT, HYCC1, ID1, IER3, IFI30, IFI44, IFITM1, IFNGR1, IFNGR2, IFT43, IGF1, IGFBP1, IGFBP3, IL15RA, IL17RB, IL18R1, IL6R, IMPA2, INCENP, INPP1, IRF3, ISCA1, ITFG2, ITM2B, IWS1, JCAD, JUN, KANSL1L, KAT2B, KAT5, KAZALD1, KCNA4, KCNJ15, KCNJ8, KCNN4, KDM5B, KDSR, KHSRP, KIAA1217, KIAA2013, KIF16B, KIF5B, KLF6, KLHL2, KLHL20, KLK9, KRT10, KRT15, KRT19, KYNU, LAMP1, LBP, LCP1, LGALS8, LGMN, LHFPL2, LIG1, LITAF, LPAR1, LRRC17, LSM4, LTBP1, LY96, LYAR, LYPD2, MAD2L1, MAGI1, MAN1C1, MAP1B, MAP4, MARCKSL1, MAU2, MCAM, MCHR1, MCL1, MCM3, MDP1, MECOM, MED30, MED4, MEF2C, MELTF, MEP1B, MGST2, MKI67, MLLT11, MMP16, MOB1A, MOCS1, MRPL12, MRPS12, MS4A7, MST1, MT1X, MTHFD2, MTUS1, MVB12B, MVD, MX2, MYB, MYBL2, MYL6, MYO15B, MYOG, NAB2, NACA, NADSYN1, NAP1L1, NBPF10, NCAM1, NCAPD2, NCBP2, NCK1, NCOA4, NCS1, NDFIP2, NDUFB3, NDUFS4, NDUFS6, NEGR1, NEK4, NELL2, NES, NEU2, NEUROG1, NFE2L3, NHSL1, NIBAN1, NKG7, NME1, NMUR2, NOLC1, NOSIP, NOXO1, NPL, NRCAM, NRG1, NRIP1, NRSN1, NSD1, NTRK1, NUFIP1, NUP93, NXN, ODC1, OGFOD2, OGFR, OGFRL1, OGT, OIP5, OMD, OPRK1, OPTN, OR10G3, OR4C11, OR5H2, ORC6, OSR1, OSR2, OVGP1, P3H2, P3H4, PABIR1, PADI3, PAFAH1B1, PANK1, PAPSS2, PARD3, PCBD1, PCF11, PCGF3, PCMTD2, PDC, PDGFA, PDIA4, PDXK, PELI1, PENK, PES1, PF4, PFDN2, PFKFB3, PFKL, PFKM, PFKP, PGBDF, PHLDA1, PHLDA3, PIK3CA, PITX2, PLA2G4A, PLA2G6, PLCL2, PLEK2, PLEKHH1, PLG, PLIN2, PLIN3, PLK1, PLLP, PMP22, PNLIPRP3, POLH, POLI, POLR1C, POPDC3, PPA1, PPARD, PPP1R12A, PPP2R3C, PPP6R3, PRDX3, PRIM1, PRKAG1, PRKAR1A, PRKCE, PROCA1, PRP4K, PRPF40A, PRPS1, PRRC1, PRRC2C, PRSS2, PRSS22, PRSS50, PSMB1, PSMB7, PSMB8, PSMC5, PSMD1, PSMD10, PSMD12, PSMD8, PSME4, PSTPIP1, PTEN, PTGS1, PTPN14, PTPRJ, PTPRK, RAB18, RAB5B, RAC2, RANBP2, RANGAP1, RASA1, RASAL2, RASEF, RCAN1, RDX, REC8, RELCH, REXO2, RFC2, RGS14, RGS2, RIF1, RIMKLA, RNF103, RNF123, RNF19A, RORA, RPL34, RPL7L1, RPRML, RPS21, RPS24, RRS1, RTEL1, RTL5, RUNX1, RUVBL2, S100A4, SALL1, SAXO5, SBSPON, SC5D, SDR39U1, SEC23B, SEMA3B, SEMA6A, SERPINB2, SERPINB6, SET, SF3A2, SFPQ, SH2B2, SHANK3, SHC1, SIGLEC12, SIM2, SKIC2, SLA2, SLC10A3, SLC1A4, SLC23A2, SLC2A3, SLC41A2, SLC5A1, SLCO2A1, SLF1, SMARCAL1, SMC1A, SMC4, SMPDL3A, SMPDL3B, SNAP29, SNAPC3, SNRPA1, SNRPB2, SNU13, SNX10, SNX20, SOD1, SORD, SOWAHC, SOX2, SP100, SPAG5, SPDL1, SPG21, SRC, SREBF2, SRSF3, SS18, ST14, STRN4, SULT2A1, SURF1, SYBU, TADA2B, TAF4, TAF9, TAPT1, TARS2, TBC1D2, TBC1D24, TBL1X, TECPR1, TECTA, TEK, TERF1, TFF3, TFPI, TGM2, TIMM22, TIMM9, TKTL2, TLE6, TLX2, TMCO6, TMEM229B, TNF, TNFAIP6, TNFAIP8, TNFSF12-TNFSF13, TNFSF9, TNRC6C, TNS4, TOM1L2, TOX, TP53I3, TP63, TRA2A, TRIB2, TRIM10, TRIM54, TRIP10, TSPAN7, TSPYL4, TST, TTC28, TTLL12, TUBB6, TUBG1, TUG1, TXNDC5, TYMP, U2AF2, UBA2, UBE2D1, UBE2G2, UBE3A, UBR2, UCK2, UGCG, UNC13D, UQCC2, USP18, USP25, VAC14, VCL, VDAC1, VIM, VPS54, VWCE, WDHD1, WDR59, WNT10B, WNT2, WWTR1, YIPF4, ZCCHC10, ZMYND19, ZNF134, ZNF155, ZNF185, ZNF200, ZNF24, ZNF266, ZNF318, ZNF480, ZNF546, ZNF703, ZNF84, ZSWIM8

Column: ADVS-8-2101458-s013.xlsx-S_Table_8_3_GSE21032-Unnamed_131
Caption: Supporting Table 8.3  Click here for additional data file
Genes (699): ABCA1, ABCA5, ABCB6, ABCC5, ABCD3, ACBD3, ACOT13, ACOX1, ACSL1, ACSL4, ACSL6, ACTA2, ACTR10, ACTR1A, ADA2, ADAR, ADGRE2, ADSS2, AFG3L2, AGR3, AGTPBP1, AKR1C1, ALG8, ALPK3, ALPP, ALS2CL, ANP32E, AOPEP, APEX2, APOO, APP, ARHGAP19, ARHGAP35, ARHGAP42, ARHGDIA, ARHGDIB, ARHGEF2, ARL6IP1, ARMC8, ASMTL, ASPA, ATP1A2, ATP2C2, ATP6V0A1, ATP6V0E1, ATP8B4, ATRX, AUP1, AVPI1, AVPR1A, AZGP1, B3GNT2, BASP1, BATF, BAX, BCAP31, BCL2L1, BCL6, BCL9, BID, BNIP3L, BOC, BTG3, C1QB, C1orf74, C2orf72, C3orf70, C5orf34, CALD1, CALM3, CASK, CAVIN1, CCDC120, CCDC28A, CCL2, CCL27, CCNA1, CCNA2, CCNB1, CCNB2, CD163, CD1C, CD24, CD28, CD68, CD81, CDC123, CDC25C, CDC6, CDH13, CDKN2A, CEACAM6, CEL, CENPE, CENPF, CENPW, CEP170, CEP95, CFAP36, CFAP91, CGAS, CHMP4C, CHRNB4, CHUK, CLK1, CLU, CMKLR2, CMTM2, CNIH4, CNKSR1, COL4A2, COL8A2, CORO1C, COX19, CP, CPA3, CPE, CPLX1, CREM, CRISPLD1, CSF3, CSNK1D, CSRNP2, CSTB, CTAGE1, CTBP2, CTH, CTNS, CTPS1, CTSL, CX3CR1, CXCL1, CYB561, CYB5R2, CYBRD1, CYP2D6, CYRIA, DAAM1, DCK, DDR2, DDX11, DDX18, DDX52, DEFA4, DENND1B, DENND3, DEPDC1, DERL1, DFFA, DGKA, DKK2, DLG3, DNMBP, DNMT3A, DOLPP1, DPF2, DPP4, DSG2, DTL, DTYMK, DUSP23, DUSP4, DUSP5, DYNC1I2, DYRK1A, EBLN2, ECH1, EDEM3, EFHD2, EID1, EIF1AX, EIF2AK2, EIF2AK3, ELF5, ELMOD1, ELOVL4, ELOVL6, EML1, EPCAM, EPHA2, ERCC1, ERCC8, ESCO2, ESD, ESPL1, ETS2, EXT1, FAM3A, FBN2, FBXL5, FBXO44, FBXW10, FGF11, FGF13, FGF17, FGF8, FKBP5, FOXC1, FPGS, FRMD6, FUT3, FUT9, GAB3, GABBR2, GABPB1, GABRA5, GABRE, GABRG3, GADD45G, GAS2, GATAD2A, GBA2, GCAT, GCKR, GDA, GET1, GFRA2, GHR, GLCCI1, GLCE, GM2A, GMFB, GMNN, GNA15, GNB1, GNG10, GOLGA4, GPATCH4, GPD1L, GPR18, GPR32, GPRC5C, GPSM1, GPT2, GRIA1, GSTM4, GTF2A1, GUCA1C, GUCY1A1, H1-3, H2BC15, H3-3B, H3C2, H4C5, HACD2, HACD3, HAMP, HAPLN1, HAT1, HAX1, HBB, HBEGF, HCK, HEBP1, HEG1, HEPACAM2, HERPUD1, HID1, HIGD1A, HLA-DPA1, HNRNPA1, HOMER2, HOXD3, HPS4, HSD17B12, HSD17B8, HTATIP2, HTRA2, IARS1, ICAM1, ID1, IER3, IER5, IFI16, IFI30, IFITM3, IFNGR2, IFT54, IKZF1, IL10RB, IL18R1, IL20, IL2RG, IL6, IL6ST, INF2, INIP, INSL3, IQGAP3, IRAK3, IRF4, ISCA1, ITGA1, ITGA7, ITGAL, ITGAV, ITGB3, ITGB5, JAG1, JPT1, JUNB, KANK2, KANSL1L, KARS1, KAT6A, KCNA5, KCNE3, KCNMA1, KDR, KIF20B, KIF2C, KLHL21, KLHL24, KNG1, KRT81, KRT85, LAMP3, LAMP5, LCLAT1, LDLR, LHX4, LIFR, LILRB5, LIN7C, LOXL4, LPIN1, LPXN, LRRC59, LTB4R, LXN, LY6E, LY86, MAD2L2, MALT1, MAML1, MAN2A2, MAP2K3, MAP6, MAPT, MARK3, MAX, MBD3, MBTPS1, MCAM, MCF2L, MCM4, MCM7, MCMBP, MED7, MEFV, MEIS3, METTL13, METTL8, MEX3B, MGAT5, MIOS, MLNR, MLPH, MME, MMP10, MMP12, MMP9, MMUT, MND1, MNS1, MPEG1, MPZL3, MRPS33, MSH2, MSRB2, MT1G, MT1H, MTHFD2, MXD1, MYEOV, MYH7B, MYORG, MZF1, NAA15, NAA35, NAB1, NCS1, NDUFA13, NDUFAF8, NDUFB1, NDUFB2, NDUFB7, NDUFB8, NDUFB9, NDUFS2, NEDD4, NEDD4L, NEK6, NFKBIZ, NGEF, NLRP2, NME3, NOCT, NOLC1, NOP56, NOS2, NPTXR, NQO1, NRTN, NSFL1C, NSL1, NTRK1, NUCKS1, NUDT9, NUP50, NUP58, NUP85, NUPR1, OAS2, OCIAD2, ODC1, OR10G2, OTP, OXA1L, P3H4, PAAF1, PACRG, PACSIN2, PAM, PANX1, PARL, PARM1, PAX6, PAXIP1, PCBP4, PCDH7, PCDHB15, PCK1, PCYOX1, PDHA1, PDIA6, PDZK1IP1, PEA15, PECR, PEDS1, PELP1, PER3, PFKFB4, PFKM, PGK1, PHF21A, PHLPP1, PI16, PIAS1, PIK3R1, PIK3R3, PIM2, PKLR, PKM, PLAGL1, PLD2, PLK1, PLSCR4, PMCH, PMEPA1, PMPCB, POLE3, POLG, POLR1G, POLR2C, POMZP3, PPAN, PPBP, PPM1F, PPP1R16B, PPP1R3B, PPP2CA, PPP2R5E, PPP3CA, PPP3CB, PPTC7, PRKAR1B, PRKCG, PRKD1, PRXL2A, PSMB2, PSMB4, PSMB7, PSMB8, PSMB9, PSMD11, PSMD13, PSMD9, PSMF1, PSMG3, PTBP2, PTGDS, PTGES2, PTGIR, PTPN11, PTPRM, PTTG1, PYY, RAB11FIP4, RAB1A, RAB26, RAB3IL1, RAB4A, RAD54L, RAN, RANBP1, RAP1GAP2, RARS2, RBM12B, RBM15, RBP4, RCOR3, RCSD1, RDH5, RECK, REL, RERE, REST, RFK, RFX2, RFXAP, RGS2, RHAG, RHOJ, RIPK4, RIPPLY1, RNASEH2C, RNF114, RNF187, RNF19B, ROBO1, RPA1, RPE, RPL14, RPL22, RPL27, RPS23, RPS25, RPS26, RPS28, RPS6KA1, RRP1, RRP7A, RSL1D1, RTKN, RXYLT1, S100A11, S1PR5, SAFB2, SAMD4A, SAR1B, SBSPON, SCCPDH, SEH1L, SEMA3B, SEMA3C, SERP2, SERPINA1, SERPINB2, SERPINB6, SH2D4B, SH3TC2, SHANK1, SHC3, SHLD2, SHMT1, SHTN1, SIAH2, SIRPA, SIVA1, SLC16A7, SLC24A4, SLC25A29, SLC25A51, SLC27A4, SLC35B2, SLC35B4, SLFN5, SMARCB1, SMC2, SMDT1, SNAPC2, SNRPD1, SNRPF, SOCS3, SORCS1, SOX10, SOX4, SQLE, SRC, SRGAP1, SRPRA, SRPX, SRSF11, SSR2, STAC2, STAT1, STEAP4, STK17A, STK4, SUPT7L, SUV39H2, SUZ12, SYNJ2, TAAR6, TAF10, TAF4B, TARDBP, TARS1, TARS2, TBX15, TBXAS1, TCAF1, TCEAL1, TCERG1, TCOF1, TEX2, TEX30, TFR2, THSD7A, TIMM17A, TIMM8B, TIPE2, TLE5, TLK2, TMC5, TMEM116, TMEM158, TMEM267, TMSB15A, TMX4, TNFAIP2, TNFRSF11B, TNFRSF12A, TNNI2, TOB1, TOMM22, TOP1, TP53, TP63, TPBG, TPM4, TPSAB1, TRAPPC6A, TRIM13, TSLIG3A, TTK, TUBG1, TUSC3, TYROBP, UBE2D3, UBE2O, UBE2S, UBE4B, UBR4, UGT2A3, UHRF1, UPP1, USP18, USP46, USP51, UTP14A, UTP3, UTRN, VAMP3, VAMP8, VCAN, VDR, VEGFA, VEGFC, VEGFD, VIPR2, VRK2, WASHC2C, WDFY2, WNT3, WWC1, XAF1, XRCC2, YIPF5, YWHAB, ZBED2, ZC3H12A, ZC3H13, ZFAND6, ZFC3H1, ZFP36L1, ZFP69, ZIC2, ZIC5, ZMYND8, ZNF189, ZNF24, ZNF264, ZNF419, ZNF432, ZNF639, ZNF846, ZNF85

Column: ADVS-8-2101458-s013.xlsx-S_Table_8_3_GSE21032-Unnamed_132
Caption: Supporting Table 8.3  Click here for additional data file
Genes (688): ABCA1, ABCB11, ABCC10, ABHD10, ACADS, ACAT1, ACE2, ACHE, ACKR3, ACP5, ACSM3, ACTA1, ACTB, ACVR2A, ADA2, ADAM12, ADAM17, ADAM19, AGTRAP, AKAP1, AKAP13, ALDH2, ALDH3A1, ALDOA, ALDOB, ALG3, ALOX15B, ALPK3, ANGPTL4, ANKRD1, ANKRD40, ANKRD63, AP1B1, AP1S1, AP2M1, AP4S1, APP, AQP4, AREG, ARHGAP45, ARL2BP, ARL4C, ASB6, ASNS, ASPM, ATF3, ATG5, ATP5IF1, ATP5MG, ATP6V1B2, AVPR1B, B4GALNT4, BAG3, BAX, BCAS4, BCL11A, BDP1, BLMH, BMAL2, BMP2, BRD1, BRMS1, C9orf50, CACNA1G, CALML6, CAMKK2, CASP10, CASP3, CASP4, CAT, CBFB, CBLL1, CBX5, CCL20, CCNA1, CCSER2, CCT2, CCT5, CD151, CD1D, CD200, CD28, CD79A, CDC27, CDC7, CDCA3, CDH19, CDK1, CDK5, CDKN1A, CDKN2AIP, CDS1, CEACAM21, CEMIP2, CENPF, CEP55, CERS6, CFAP53, CGRRF1, CHD1, CHIC2, CHMP4C, CHN2, CIART, CISH, CKS1B, CLCA1, CLDN10, CLDN3, CLIC1, CLTB, CMPK2, CNDP2, CNKSR3, CNPPD1, CNTLN, COL10A1, COL6A1, COL6A3, COMMD9, COPB2, COX5B, COX7A1, CRLF2, CSRP2, CSTF2, CTSG, CUX2, CX3CL1, CXCL2, CXCL8, CYC1, CYGB, CYLD, CYP2C19, CYP3A7, CYP4A11, CYP4F12, CYP51A1, D2HGDH, DCTN4, DDIT3, DDX19A, DEFA5, DERL1, DEXI, DHX8, DLC1, DLGAP5, DMD, DNAAF2, DNAJA1, DNAJB1, DNAJB14, DNAJC9, DOK2, DPP4, DPPA3, DUSP1, DUSP12, DUSP22, DUT, DYRK1B, EBP, EEF1B2, EFHD1, EIF1, EIF6, ELOVL6, EMCN, ENPP2, ENTPD1, EPB41L1, EPHB3, ERI2, ESRRG, ETFA, ETFDH, EVA1A, EXT1, FABP5, FAF1, FAM170A, FAM20B, FAM50A, FARP2, FBLN2, FBXO25, FBXW11, FBXW7, FCGR2B, FGF3, FGF9, FLYWCH2, FOS, FOSL2, FOXA2, FOXF2, FOXK2, FRMD1, FSCN1, FZD3, FZR1, G0S2, G2E3, GABRA6, GABRE, GALNT16, GATD3, GCN1, GEM, GEMIN8, GET4, GFER, GFM1, GFPT2, GGH, GGT7, GIMAP8, GINS2, GLCE, GLO1, GNAQ, GNB2, GNG11, GNLY, GOLGA8H, GPCPD1, GPM6A, GRAP, GRB10, GRIP2, GSC, GSK3B, GSTM3, GSTP1, GTF2F1, GTF3A, GUCY1B1, GUCY2C, H2BC12L, HACE1, HAND2, HAPLN1, HBD, HCK, HCLS1, HEXA, HGD, HIKESHI, HJURP, HK2, HLA-B, HLA-DQB1, HLA-DRA, HLA-E, HMGB2, HMGCS1, HMMR, HNRNPA1, HNRNPDL, HNRNPU, HOXA13, HOXA9, HOXC6, HOXD10, HPD, HPRT1, HPX, HRCT1, HRH1, HSF1, HTRA2, HYPK, ICA1, ID2, IFI30, IFIT1, IFIT2, IFITM10, IFRD1, IGFBP1, IL18R1, IL1RAP, IL33R, IL7R, ILF2, INHBC, IRF4, IRF5, IRGM, ISG15, ITGA10, ITGA6, ITM2A, ITPRID2, ITSN2, JAK2, JMJD8, KAT7, KCNA6, KCNE3, KIAA0930, KIF11, KIF20A, KIF2B, KISS1R, KIT, KL, KLF10, KLHDC10, KLHL12, KMO, KPNA4, KRT6B, KRTAP4-5, KY, LAMP3, LAMP5, LAPTM5, LDHA, LEPR, LGALS1, LILRA1, LILRA4, LMO2, LPAR1, LRIG1, LRRFIP1, LST1, LTBP4, M6PR, MAGOHB, MAP1B, MAP3K1, MAP7, MAPK1, MAPK13, MAPK6, MAPT, MARCKS, MARVELD2, MATR3, MAX, MBD2, MCFD2, MCM10, MCM2, MDN1, MELK, METTL13, MFF, MGAT4C, MLH1, MNAT1, MORC4, MPDU1, MPP1, MRPL13, MRPL32, MRPL57, MRPS18A, MSH5, MSR1, MSX2, MTCH2, MTDH, MTFP1, MTHFD2L, MUC3A, MX1, MYB, MYBL1, MYL1, MYO1D, MYO5C, MYOF, MYRFL, NAB2, NAMPT, NASP, NAV1, NCAPG, NCK1, NDP, NDRG1, NDUFAF2, NDUFB2, NDUFB7, NDUFS5, NDUFV1, NEBL, NEDD4, NEK8, NELFA, NELL1, NET1, NFYA, NID2, NIF3L1, NINJ2, NIPSNAP1, NKTR, NLRP2, NMRK2, NPEPPS, NPVF, NR2F1, NUCKS1, OAZ2, OGFRL1, OR10H2, OR10K2, OR1E1, OR1F1, ORC5, ORMDL2, OVOL1, P2RY11, PAG1, PAK1, PAMR1, PAN2, PCDH9, PCSK1N, PCYT2, PDE6B, PDIK1L, PDK3, PDK4, PDXK, PEX16, PFDN6, PFKP, PFN2, PGAP6, PGK1, PGLS, PHF14, PHF3, PIK3R2, PIK3R3, PIM1, PKP2, PLCD1, PLCG2, PLEKHB1, PLK1, PLK2, PLSCR1, PLXDC1, PLXNA2, PMCH, PMS2, PNO1, PNPLA2, POFUT1, POLA1, POLM, POLR2J, POM121, PPIA, PPIC, PPP2CA, PPP2R2D, PPP3CA, PRDX4, PRKAR2A, PRMT1, PRMT5, PRMT6, PRR11, PSEN2, PSMB10, PSMB3, PSMB8, PSMB9, PSMC3IP, PSMD10, PSMD12, PSME1, PSMF1, PSMG1, PSPN, PSRC1, PTGDS, PTMS, PTPN11, PYROXD2, QSOX1, RALGPS1, RALY, RANBP1, RANBP9, RBL1, RBM14, RBM15, RBM4, RBM47, RELL1, RFC5, RHBDF1, RHEB, RHOB, RIPPLY3, RMI1, RNASE4, RNF11, RNF220, RNF40, ROCK2, RPA2, RPGRIP1, RPS24, RPS26, RPS6KA6, RRM1, RRP12, RWDD1, RYR1, S100A2, SAP18, SAP30, SBK1, SCAMP2, SCAMP3, SCEL, SCHIP1, SCN5A, SCUBE1, SEC11C, SEC14L2, SEC23IP, SERP1, SERPING1, SEZ6L2, SFXN1, SHMT1, SHMT2, SIK1, SIKE1, SINHCAF, SLC12A3, SLC16A7, SLC17A5, SLC1A4, SLC1A5, SLC2A4, SLC30A9, SLC37A4, SLC52A3, SLC5A7, SMAD4, SMARCB1, SMC1A, SMC6, SMS, SNAPC5, SNRPD2, SNX18, SORBS1, SOS2, SOX14, SOX15, SPANXN4, SPC24, SPEN, SPG21, SPIB, SPINK8, SPRING1, SPTLC2, SRGAP2, SRSF4, SS18, SSBP3, ST3GAL6, ST6GAL2, STAT2, STK17A, STK3, STOX1, SULT2A1, SVEP1, SYK, SYNE3, SYPL1, TAF5, TAF5L, TAFA2, TBC1D1, TBX3, TCF20, TCN2, TCP11L1, TESC, TFCP2L1, TFEC, TFPI, THAP2, THBS1, THOC2, THOP1, TIGD2, TIMP1, TLK1, TLK2, TMC7, TMCC1, TMEM109, TMEM158, TMEM177, TMEM186, TMEM64, TMPRSS11B, TMPRSS2, TMSB15A, TNFRSF1B, TNIP2, TNRC6C, TOGARAM1, TOPBP1, TOX4, TPMT, TRIM16, TRIM24, TRIOBP, TRIP13, TRPC1, TRPV1, TSC22D3, TSEN2, TSGA10, TSKU, TSPAN18, TSPAN7, TTC22, TTC9, TTF1, TTLL7, TUT4, TWF2, TXNRD1, TYROBP, TYRP1, UBA52, UBAC1, UBE2D3, UBE2S, UBE2T, UCP2, UFL1, UGCG, UGT8, UQCRB, UQCRH, USP1, USP6NL, UTP18, VAV3, VCP, VILL, WARS1, WAS, WBP2, WFS1, WNT5A, XPO1, YBX1, YIPF2, YPEL1, YWHAB, YWHAE, ZBED4, ZC3H12A, ZDHHC16, ZDHHC4, ZFP3, ZNF239, ZNF260, ZNF428, ZNF45, ZNF451, ZNF517, ZNF628, ZNF771, ZSWIM2, ZWINT

Column: ADVS-8-2101458-s013.xlsx-S_Table_8_3_GSE21032-Unnamed_133
Caption: Supporting Table 8.3  Click here for additional data file
Genes (674): A2M, AAAS, AASS, ABCB6, ABHD6, ACADS, ACOT7, ACSL4, ACSS2, ACTC1, AGO1, AGR2, AIMP1, AIMP2, AJUBA, AKIP1, AKT3, ALDOB, ALOX5, AMPD3, ANK2, ANXA4, AOPEP, APC, APEH, APOD, APOE, ARHGAP26, ARHGAP29, ARHGEF2, ARID5B, ATP2B1, ATP2C1, ATP6V0A1, ATP6V0D1, ATP7A, ATRX, AURKA, AVPR2, AZGP1, B3GNT5, BAZ1A, BBIP1, BCAP29, BCL2, BCL2L11, BEST1, BHLHE40, BIN1, BLVRB, BMP2K, BRF1, BRINP3, BTG1, BTG2, C16orf54, C1QB, C1QC, C5orf47, CALML6, CALR, CAMK4, CAPN2, CASC3, CASP7, CBFB, CBR1, CCDC181, CCL2, CCNB1, CCNC, CCND1, CCNE2, CCR5, CCR7, CD2AP, CD38, CD44, CD47, CD79B, CD80, CDA, CDC25A, CDC6, CDC7, CDH1, CDH22, CDK1, CDK17, CDK19, CDK2, CDK4, CDK6, CDKAL1, CDKN1A, CDKN2AIP, CEACAM6, CEBPB, CEBPD, CELF2, CENPN, CEP95, CES1, CFLAR, CGN, CHD1, CHIT1, CHKA, CITED2, CKAP2L, CKS2, CLDN1, CLDN10, CLDN15, CLDN2, CLEC4E, CLIP1, CLK1, CLK4, CLN5, CLNK, CLSTN3, CLU, CNN3, COL4A2, COMMD7, COQ9, CPT1A, CRELD2, CRHR1, CRY1, CSE1L, CSPG4, CSPG5, CXCL16, CYP2C8, DAAM1, DCAF8, DCK, DCLRE1C, DDAH2, DDIT4L, DDR2, DDX51, DENND5B, DHH, DKC1, DLST, DLX2, DNA2, DNAJA1, DND1, DOK1, DPP10, DPYSL2, DRAM1, DRC2, DSC1, DTYMK, DUSP16, DYNC2I2, ECE1, EFCAB11, EIF2B3, EIF4E2, EIF5A, ELP2, EMID1, EMP2, ENAH, ENDOG, ENDOU, ENOPH1, ENTPD4, EPB41L3, EPYC, ERBB3, ERBB4, ERCC2, ERCC6L, ERG, ERMAP, ESCO2, ESF1, EXOSC8, EZR, FABP5, FABP9, FADS1, FAM168B, FAM89B, FANCB, FBL, FBLN2, FBP1, FBXL3, FBXW4, FEN1, FFAR3, FGFBP1, FGFR4, FGL1, FGR, FHL1, FOXA3, FRMD4A, FRMPD4, FRY, FZD2, FZD6, GABPA, GAK, GALC, GCN1, GEM, GFM2, GGCX, GGH, GIPC1, GLOD4, GLS, GMPS, GNB3, GNG11, GNG12, GNGT1, GOLIM4, GOLPH3L, GPD1L, GPR6, GRB10, GRM1, GSTO1, GTF2F1, GTSE1, GZF1, H2BC11, H3C7, HADH, HADHB, HDAC1, HEATR1, HELLS, HEPH, HIGD1A, HIP1, HLA-DQB1, HMGN5, HNRNPA3, HNRNPL, HOXA13, HOXA5, HPGD, HPGDS, HRH2, HS3ST1, HSPA6, HSPA8, HSPA9, HSPH1, HTATSF1, HTR2C, HTR5A, IDH2, IFI27, IFNK, IFT27, IGF1, IGF2BP2, IGFBP2, IGFBP6, IGFBP7, IL12RB2, IL17RA, IL27RA, INHBA, IRF1, IRF4, IRF6, IRX5, ITGA2, ITGA6, ITGB3, ITM2B, ITPR1, JAG2, KAT2A, KAT6B, KBTBD8, KCNA7, KIAA0586, KIF23, KLF6, KLF9, KLHDC7A, KLRD1, KNG1, KPNA2, KRT15, KRT18, KRT6B, L1CAM, LAMA5, LAMC1, LAMP3, LARGE1, LCP1, LGALS1, LMAN1, LMNB1, LPAR3, LPCAT4, LPIN2, LPP, LRRC61, LRRN1, LSM4, MAB21L2, MAB21L4, MAFF, MANSC4, MAP1B, MAP2K1, MAPK6, MAPK8IP1, MARK2, MAST1, MAT2B, MBD2, MC3R, MCL1, MCM3, MED1, MED21, MED22, MFGE8, MFN1, MGLL, MGST3, MID1IP1, MIF4GD, MLF1, MMD, MMP24, MMP9, MORF4L2, MPND, MRE11, MRPL17, MRPL28, MRPS12, MRPS18B, MRPS28, MS4A2, MSH2, MSLN, MSN, MTFR2, MTMR11, MTURN, MUC3B, MUL1, MUS81, MXI1, MYBL2, MYCBP, MYCN, MYD88, MYF6, MYL2, MYO1D, MYO7A, NAA35, NCAPH2, NCBP2, NDUFA10, NDUFB11, NDUFB8, NDUFS2, NDUFV3, NEUROD2, NFX1, NGF, NIT1, NKAP, NKD1, NME1, NR1D2, NRIP1, NRP2, NT5C1B, NTAN1, NUDC, NUDT5, NUP153, NUP155, NUP205, NUP62CL, NUP98, OR10H1, OR1E2, OR1N2, OR52B4, P3H1, P4HB, PAICS, PAK2, PARVG, PBX2, PCF11, PCK1, PCK2, PCSK7, PDLIM3, PEAK1, PFDN1, PGAM1, PGF, PGM1, PIK3CA, PIK3R1, PILRB, PIM2, PIP4K2B, PIP5K1B, PIPOX, PITPNM1, PJA1, PLA1A, PLA2G10, PLA2G4A, PLAAT3, PLAGL1, PLAUR, PLCB2, PLK1, PLSCR1, PLXDC2, PMM1, PNMA2, PNOC, POLD1, POLQ, POLR2J3, POLR3E, POT1, PPIF, PPP1R7, PPP2CA, PPP2R1B, PPP2R5A, PPWD1, PRDX5, PREX1, PRKAR2B, PRKCD, PROCR, PROS1, PRR5L, PRSS23, PRTG, PSAP, PSIP1, PSMB10, PSMB4, PSMC1, PSMD11, PSMD13, PSMD3, PSME2, PTGER3, PTGIS, PTGS2, PTPN11, PTPN18, PTPN22, PUDP, PYROXD1, RAB25, RALGAPA1, RALGDS, RARRES2, RASSF2, RBBP8, RBMS1, RBMX, RC3H2, RCAN2, RCL1, RCOR1, RDH11, RELN, REPIN1, RFC5, RGS3, RHNO1, RHOH, RIBC2, RICTOR, RNF182, RNF187, RNF6, RNFT2, RORA, RPA3, RPIA, RPL10, RPL10A, RPL5, RPS21, RPS25, RPS27, RPS8, RRAS, RRM2, RRP12, RRP15, RRP1B, RRP8, RTN2, S100A1, S100A2, S100A8, SAMHD1, SAT1, SATB2, SC5D, SCARB2, SCRG1, SCRN1, SDC2, SDR9C7, SEC23A, SELENOT, SEMA4D, SERBP1, SERPINA1, SERPINA12, SERPINB1, SET, SF3A3, SF3B5, SGCB, SIGMAR1, SIRPA, SLC10A1, SLC11A2, SLC12A9, SLC25A29, SLC25A47, SLC28A3, SLC2A4, SLC30A5, SLC39A14, SLC43A1, SLC46A3, SLC9A7, SMAD3, SMC4, SMTN, SMYD3, SNF8, SNRK, SNRPC, SNRPD3, SNX1, SOCS4, SOX2, SPAG4, SPIN1, SPRY2, SQSTM1, SRGN, SRSF4, SRSF7, STX3, STX5, SUPT6H, TAC3, TADA3, TAF5, TAF6, TAMM41, TARS1, TAS1R3, TBC1D9, TBCC, TBX3, TCF7L2, TCN1, TCN2, TCOF1, TCP1, TENT2, TESC, TESK2, TF, TFF2, TFPI, TGFBI, THEM4, THPO, TIA1, TIMP3, TIPARP, TK1, TM4SF1, TMEM120B, TMEM134, TMEM165, TMEM64, TMSB4X, TNFRSF1B, TNFSF14, TNFSF15, TNFSF4, TNK2, TNNI2, TNS1, TOE1, TPM2, TPR, TPT1, TRAF3, TRAPPC10, TRAPPC4, TRIM32, TRMT1, TRUB1, TSC22D1, TSKU, TSPAN3, TST, TTC21B, TTC3, TTC7B, TTYH1, TXNL4B, TXNRD2, TYMS, TYROBP, UACA, UBAP2L, UBASH3B, UBE2L3, UBR2, UCK2, UCP1, UHRF1, UQCR10, USP18, VIM, VMO1, VPS13A, VPS4B, WNT6, WSB1, WWC2, XK, XPO4, XRCC2, YWHAB, ZBTB14, ZC3HAV1, ZFAND6, ZFP36L1, ZFPL1, ZFR, ZNF112, ZNF251, ZNF384, ZNF44, ZNF530, ZNF768
